Gene lists read by software from the paper's tables and supplementary files (Rummagene). Names were converted to human gene symbols, whatever the organism studied; row order is not kept.

Genes (1878): AADAC, ABCA12, ABCA3, ABCA4, ABCA6, ABCA8, ABCA9, ABCB1, ABCC3, ABCC9, ABCG1, ABCG2, ABHD11, ABHD6, ABI3BP, ABLIM1, ABLIM3, ACACB, ACAD8, ACADL, ACE, ACKR1, ACKR3, ACKR4, ACOXL, ACP6, ACSL4, ACSS3, ACTG2, ACVRL1, ADAM12, ADAM28, ADAM33, ADAM8, ADAMDEC1, ADAMTS1, ADAMTS14, ADAMTS15, ADAMTS16, ADAMTS8, ADAMTSL3, ADARB1, ADCY4, ADH1B, ADPRH, ADRA2C, ADRB1, ADRB2, ADTRP, AFAP1L1, AFF3, AGER, AGMAT, AGPAT4, AGR2, AGTPBP1, AGTR1, AGTR2, AHCY, AHNAK, AIF1L, AIFM1, AIM2, AKAP12, AKR1B10, AKT3, ALDH18A1, ALDH1A1, ALDH1A2, ALDH3B2, ALDOA, ALG3, ALOX5, ALOX5AP, AMOTL1, AMPD3, ANGPT1, ANGPTL1, ANKRD1, ANKRD22, ANKRD29, ANKRD33B, ANKRD36C, ANKS1A, ANLN, ANO6, ANO9, ANXA3, AOC1, AOC3, AOX1, AP1G2, AP1S1, APBB1, APCDD1, APCDD1L, APLN, APLNR, APOL3, APOLD1, AQP1, AQP11, AQP4, AQP9, ARAP3, ARC, ARG2, ARHGAP11A, ARHGAP24, ARHGAP28, ARHGAP29, ARHGAP31, ARHGAP44, ARHGAP6, ARHGEF10, ARHGEF15, ARHGEF16, ARHGEF19, ARHGEF26, ARHGEF37, ARHGEF6, ARL13B, ARL14, ARL6, ARL9, ARMCX1, ARRB1, ARRDC4, ASF1B, ASPHD1, ASPHD2, ASPM, ATAD2, ATF3, ATIC, ATOH8, ATP10B, ATP1A2, ATP1B1, ATP1B2, ATP6V1C2, AUNIP, AURKA, AURKB, AVPI1, B3GALNT1, B3GALT2, B3GNT3, B3GNT6, BAALC, BAIAP2L1, BASP1, BCAS1, BCHE, BCL2L15, BCL6B, BEAN1, BEND7, BET1, BEX1, BIK, BIRC5, BLACAT1, BLM, BMAL2, BMF, BMP2, BMP5, BMP6, BMP8A, BMPER, BMPR2, BMX, BNIP2, BPIFA1, BRIP1, BSPRY, BTNL9, BUB1, BUB1B, BYSL, BZW2, C11orf86, C11orf96, C11orf97, C14orf132, C1QA, C1QTNF2, C1QTNF6, C1QTNF7, C1orf115, C1orf162, C1orf53, C1orf87, C2CD4A, C3orf70, C5AR1, C5orf34, C5orf46, C6, C6orf141, C7, C8B, C8orf88, CA2, CA3, CA4, CA9, CAB39L, CABYR, CACNA2D2, CALCA, CALCRL, CALHM2, CALM1, CAMK2N1, CAMP, CANT1, CAPN12, CAPN8, CAPN9, CARD16, CASKIN2, CASQ2, CASS4, CAT, CATSPERB, CAV1, CAV2, CBFA2T3, CBLC, CBX7, CBX8, CCBE1, CCDC102B, CCDC167, CCDC17, CCDC181, CCDC24, CCDC34, CCDC50, CCDC68, CCDC69, CCDC89, CCL19, CCL21, CCL23, CCM2L, CCNA2, CCNB1, CCNB2, CCNE1, CCNE2, CCNF, CCNO, CCR8, CD163, CD19, CD1A, CD24, CD274, CD300LF, CD300LG, CD33, CD34, CD36, CD52, CD69, CD79A, CD93, CDC20, CDC25A, CDC25C, CDC42EP2, CDC45, CDC6, CDCA2, CDCA3, CDCA5, CDCA7, CDCA8, CDH1, CDH13, CDH24, CDH3, CDH5, CDHR3, CDK1, CDKN1A, CDKN1C, CDKN2A, CDKN2B, CDKN3, CDO1, CDT1, CEACAM1, CEACAM21, CEACAM5, CEACAM7, CELSR3, CEMIP, CENPE, CENPF, CENPI, CENPK, CENPL, CENPM, CENPU, CEP55, CEP72, CEP85, CERCAM, CETP, CFAP210, CFAP90, CFB, CFD, CFL2, CFP, CHAC2, CHAF1B, CHEK1, CHGB, CHI3L2, CHMP4C, CHPT1, CHRDL1, CHRNB1, CHST6, CILP2, CIMAP1C, CKAP2, CKAP2L, CKM, CKS1B, CKS2, CLC, CLDN11, CLDN12, CLDN18, CLDN2, CLDN3, CLDN4, CLDN5, CLDN6, CLEC10A, CLEC12A, CLEC14A, CLEC1A, CLEC4E, CLIC3, CLIC5, CLPTM1L, CMKLR1, CNFN, CNGA1, CNGA3, CNN1, CNR1, CNRIP1, CNTN1, CNTN6, COA6, COL10A1, COL11A1, COL13A1, COL17A1, COL1A1, COL22A1, COL3A1, COL4A3, COL4A5, COL5A1, COL5A2, COL6A5, COL6A6, COL9A2, COLEC12, COLGALT2, COMP, CORO2B, COX7A1, COXFA4L2, COXFA4L3, CP, CPA3, CPB2, CPED1, CPNE4, CPNE5, CR2, CRABP2, CREB3L4, CRIM1, CRIP1, CRIP2, CRLF1, CRTAC1, CRTAM, CRYAB, CSF3, CSPG4, CSRNP1, CST1, CST2, CST4, CTHRC1, CTNNAL1, CTNND2, CTSG, CTSK, CTSW, CX3CL1, CX3CR1, CXCL12, CXCL13, CXCL14, CXCL2, CXCL3, CXCL5, CXCR1, CXCR2, CYBRD1, CYP24A1, CYP27B1, CYP27C1, CYP2J2, CYP4B1, CYS1, CYTL1, CYYR1, DACH1, DAP, DAPK2, DBNDD1, DCDC2, DCHS1, DCN, DDIT4L, DDR2, DECR2, DENND2A, DENND3, DEPDC1, DEPDC1B, DEPDC7, DEPTOR, DERL3, DES, DGAT1, DHRS11, DHRS13, DHTKD1, DIAPH2, DIO2, DISP1, DIXDC1, DKK2, DLC1, DLG3, DLGAP5, DLL1, DLX3, DLX5, DMD, DMRTA2, DNA2, DNAH14, DNAH9, DNAI2, DNAJB4, DNAJC12, DNAJC22, DNASE1L3, DNASE2B, DOCK4, DOCK9, DOK2, DOK5, DOK6, DPEP1, DPEP2, DPP3, DPT, DPY19L1, DPY30, DRC2, DSG2, DSP, DST, DTHD1, DUOX1, DUOXA1, DYNLRB2, E2F5, E2F7, E2F8, EBF1, ECM2, ECSCR, ECT2, EDN1, EDN2, EDNRA, EDNRB, EEF1A2, EFCC1, EFEMP1, EFNA4, EFR3B, EGF, EGFL6, EGFL7, EGLN3, EGR2, EGR3, EHD2, EIF2AK1, ELF3, ELMO3, EMB, EMCN, EME1, EML1, EMP1, EMP2, ENC1, ENG, ENO1, ENPP2, ENPP3, ENTREP1, EOGT, EPAS1, EPB41L2, EPB41L3, EPB41L5, EPHA10, EPHB2, EPHB3, EPHX3, EPN3, EPS8L1, EPYC, ERCC6L, ERG, ERICH3, ERICH5, ERN2, ERV3-1, ESAM, ESCO2, ESPL1, ESRP1, ETNK2, ETS1, ETS2, ETV4, EXO1, EXOSC5, EZH2, F10, F12, F2RL1, F3, FA2H, FABP4, FABP5, FAM107A, FAM110D, FAM111B, FAM124B, FAM13C, FAM162B, FAM167A, FAM167B, FAM171A1, FAM43A, FANCD2, FANCI, FAP, FAR2, FASTKD3, FAT4, FAXC, FAXDC2, FBLN1, FBLN5, FBN3, FBXL19, FBXL7, FBXO16, FBXO32, FCGBP, FCGR3B, FCN1, FCN3, FCRL2, FCRL5, FCRLA, FDCSP, FEN1, FERMT1, FERMT2, FEZ1, FFAR4, FGD5, FGD6, FGF18, FGF2, FGF7, FGFBP2, FGFR2, FGFR4, FGL1, FGR, FHL1, FHL2, FHL5, FIBIN, FIGNL1, FILIP1, FIRRM, FKBP11, FKBP1B, FLI1, FLRT3, FLT4, FMO2, FMO3, FNDC1, FNDC4, FOSB, FOXA1, FOXA3, FOXE1, FOXF1, FOXF2, FOXM1, FOXO1, FOXO6, FPR1, FPR2, FRAS1, FRK, FRMD3, FRMD4A, FRMD4B, FRMD5, FRY, FSTL4, FUT1, FUT2, FUT3, FUT6, FUT8, FXYD1, FXYD6, FZD4, GABARAPL1, GADD45B, GALE, GALNT13, GALNT14, GALNT18, GALNT6, GALNT7, GAMT, GAS1, GAS6, GATA2, GATA6, GBP4, GCAT, GCNT3, GDF10, GDF15, GFOD1, GFPT1, GFRA1, GFRA3, GGCT, GIMAP1, GIMAP4, GIMAP6, GIMAP7, GIMAP8, GINS1, GINS2, GIPC2, GJA4, GJA5, GJB2, GJB6, GJC2, GKN2, GLB1L2, GLB1L3, GLDN, GLIPR2, GLT1D1, GMDS, GMFG, GMNN, GMPPA, GNAQ, GNG11, GNG2, GNLY, GOLGA7B, GOLM1, GPA33, GPC3, GPC5, GPD1, GPER1, GPI, GPIHBP1, GPM6A, GPM6B, GPR146, GPR162, GPR37, GPR4, GPR84, GPR87, GPRASP1, GPRC5A, GPRIN2, GPT2, GPX2, GPX3, GRB7, GREM1, GRHL1, GRHL2, GRHL3, GRIA1, GRIP1, GRK5, GRTP1, GSDMB, GSDMC, GSN, GSTM5, GUCY1A2, GYG2, GYPC, GZMH, HABP2, HAS1, HBB, HBEGF, HCAR3, HDC, HDHD3, HECW2, HEG1, HELLS, HES6, HEY1, HEY2, HEYL, HGD, HGF, HHIP, HHIPL2, HIF3A, HIGD1B, HILPDA, HJURP, HK3, HKDC1, HLF, HLX, HMBS, HMCN1, HMGA1, HMGA2, HMGB3, HMGCS2, HMMR, HNF4G, HOOK1, HORMAD1, HOXA4, HOXA5, HOXB7, HOXC10, HOXC11, HOXC13, HPGD, HRCT1, HS3ST1, HS6ST2, HSD11B1, HSD17B6, HSH2D, HSPA12B, HSPB2, HSPB7, HSPB8, HTR3A, HYAL1, HYAL2, HYLS1, IBSP, ICA1, ICAM2, ID1, ID2, ID3, ID4, IDH1, IDH2, IGF2BP3, IGFBP3, IGFBP6, IGFBPL1, IGFL2, IGLL5, IGSF10, IGSF9, IKBKE, IL17D, IL18R1, IL1A, IL1B, IL22RA2, IL23A, IL2RA, IL31RA, IL33, IL33R, IL36R, IL37, IL3RA, IL4I1, IL6, IL7R, INA, INMT, INPP5A, INSIG1, IQGAP3, IRAK1, IRAK3, IRF7, ITGA1, ITGA10, ITGA11, ITGA2, ITGA5, ITGA6, ITGA8, ITIH5, ITLN1, ITM2A, ITPKA, ITPR1, ITPRIP, IVL, JAM2, JAM3, JSRP1, JUNB, KANK2, KANK3, KANK4, KAZN, KBTBD12, KCNAB1, KCNJ8, KCNK1, KCNK17, KCNK3, KCNK5, KCNN4, KCNQ3, KCNQ5, KCNRG, KCTD13, KDELR2, KDELR3, KDF1, KDM5B, KDR, KHDRBS2, KIAA0040, KIF11, KIF14, KIF15, KIF17, KIF18A, KIF18B, KIF20A, KIF23, KIF26A, KIF26B, KIF2C, KIF4A, KIFC1, KISS1R, KL, KLB, KLF11, KLF13, KLF15, KLF2, KLF4, KLF6, KLF9, KLHDC8A, KLK10, KLK11, KLK7, KLRF1, KLRG2, KNTC1, KREMEN2, KRT14, KRT15, KRT16, KRT18, KRT19, KRT4, KRT6A, KRT6B, KRT8, KRT80, KRT81, KRTAP4-1, KRTCAP3, LACTB2, LAD1, LAGE3, LAMA3, LAMA4, LAMC3, LAMP3, LAMP5, LAPTM4B, LATS2, LCN2, LDAF1, LDB2, LDLR, LEMD1, LEPR, LGALSL, LGI2, LGI3, LGI4, LGR4, LGSN, LHFPL3, LHX6, LIFR, LILRA2, LILRB2, LILRB3, LIMCH1, LIMD1, LIMS2, LIN7A, LMCD1, LMNB1, LMO2, LMOD1, LNP1, LONRF1, LOXL1, LPL, LRCH1, LRCH2, LRIG3, LRP2BP, LRP8, LRRC10B, LRRC15, LRRC18, LRRC20, LRRC32, LRRC36, LRRC59, LRRK2, LRRN3, LRRN4CL, LSAMP, LSR, LTBP4, LY6D, LYPD1, LYPD3, LYVE1, MACF1, MAD2L1, MAFF, MAGED1, MAGI1, MAL, MAMDC2, MANEAL, MAOA, MAOB, MAP2, MAP3K8, MAP7D2, MARCO, MARVELD3, MB, MCAM, MCC, MCEMP1, MCM10, MCM2, MCM4, MCOLN3, MCTS1, MDK, MED20, MEIS1, MELK, MEOX2, MESP1, METTL1, MEX3A, MFAP2, MFAP4, MFNG, MFSD2A, MFSD6L, MGAT3, MGST1, MICALL2, MICU3, MIF, MKI67, MMACHC, MME, MMP1, MMP10, MMP11, MMP12, MMP13, MMP15, MMP17, MMP28, MMP3, MMP7, MMP9, MMRN1, MMRN2, MND1, MNDA, MNX1, MPDZ, MRAP2, MRC1, MRGPRF, MROH6, MRPS34, MS4A1, MS4A14, MS4A15, MS4A2, MS4A7, MSI2, MSR1, MSRB3, MST1, MST1R, MSX1, MT1E, MT1H, MT1M, MT2A, MTFP1, MTX2, MUC13, MUC16, MUC20, MUC5AC, MUC5B, MVB12B, MX2, MXRA5, MYADM, MYBL2, MYBPH, MYCT1, MYEOV, MYH10, MYH11, MYL9, MYO1C, MYO7A, MYRF, MYRIP, MYZAP, MZB1, NALF2, NANOS1, NAP1L2, NAP1L5, NATD1, NCALD, NCAPG, NCAPG2, NCAPH, NCF2, NCKAP5, NDC80, NDN, NDNF, NDRG2, NDRG4, NEBL, NECAB1, NEDD4L, NEDD9, NEIL3, NEK2, NEK5, NEK6, NELL1, NES, NEXN, NFASC, NFE2L3, NFIA, NGEF, NHERF1, NHS, NHSL1, NHSL3, NICOL1, NIM1K, NKD1, NKG7, NLRC4, NME1, NMU, NOSTRIN, NOTCH1, NOTCH4, NPAS2, NPNT, NPR1, NPR3, NPTX1, NPY1R, NQO1, NR2F1, NR2F6, NR4A1, NR4A2, NR4A3, NRIP3, NRK, NRN1, NT5E, NTM, NTN4, NTRK2, NUDT1, NUF2, NUP210, NUP62CL, NUSAP1, NXF3, NXPE3, OAS1, OCIAD2, OGDHL, OGN, OIP5, OLFML1, OLFML2A, OLR1, OMD, ORC1, ORC6, OSBPL6, OSCAR, OSR1, OTUB2, OTUD1, OVOL1, OVOL2, P2RX1, P2RY1, P2RY14, P2RY6, P4HA3, P4HB, PABPC1L, PACRG, PAFAH1B3, PAICS, PAK1, PALD1, PALMD, PAPSS2, PAQR4, PAQR5, PARPBP, PARS2, PAX9, PBK, PBX1, PC, PCDH12, PCDH17, PCDHB4, PCOLCE2, PCP4, PCSK1N, PCSK2, PCSK5, PCSK9, PDCD1LG2, PDCD2L, PDE2A, PDE3B, PDE4B, PDE4D, PDE5A, PDE8B, PDGFB, PDIA4, PDIK1L, PDK1, PDK4, PDLIM2, PDLIM3, PDLIM4, PDZD11, PDZD2, PDZRN3, PEAK1, PEAR1, PEBP4, PECAM1, PF4, PGC, PGM2L1, PGM5, PHACTR1, PHACTR2, PHEX, PHKA1, PHLDA2, PHLDB2, PID1, PIEZO2, PIK3R1, PIK3R3, PIM2, PIP5K1B, PITX1, PITX2, PKDCC, PKIA, PKIB, PKIG, PKM, PKNOX2, PKP3, PLA2G1B, PLA2G2D, PLA2G3, PLA2G4A, PLA2G5, PLAC8, PLAC9, PLAGL1, PLAU, PLBD1, PLCB4, PLCE1, PLCL1, PLCXD3, PLD5, PLEK2, PLEKHA1, PLEKHG6, PLEKHH2, PLEKHS1, PLK1, PLK4, PLLP, PLOD2, PLSCR4, PMAIP1, PMP22, PNMA6A, PNMT, PNOC, PNPLA6, PODXL, PODXL2, POF1B, POLE2, POLQ, POPDC1, PPARG, PPARGC1A, PPARGC1B, PPAT, PPBP, PPM1F, PPP1R14A, PPP1R14B, PPP1R14D, PPP1R15A, PPP1R16B, PRAM1, PRAP1, PRC1, PRDM11, PRDM5, PRDX4, PRELP, PREX1, PREX2, PRF1, PRG4, PRICKLE1, PRICKLE2, PRKCE, PRKCH, PRKG1, PRKG2, PROC, PROM2, PROS1, PRRG1, PRSS12, PRSS2, PRSS22, PRX, PSAT1, PSMG3, PTGDS, PTGER4, PTGES, PTGFR, PTGFRN, PTGIS, PTH1R, PTK6, PTN, PTPN21, PTPRB, PTPRD, PTPRG, PTPRH, PTPRM, PTRH2, PTTG1, PTX3, PUSL1, PXDC1, PYCR1, QPCT, QPRT, RAB15, RAB25, RAB26, RAB3B, RAB8B, RAD51, RAD51AP1, RAD54L, RADIL, RAI2, RALGPS2, RAMP2, RAMP3, RAPGEF3, RAPGEF4, RAPGEF5, RARRES2, RASAL1, RASD1, RASGEF1A, RASIP1, RASL12, RASSF2, RASSF8, RASSF9, RBBP8NL, RBMS3, RBP2, RBP4, RBP7, RCC1, RCCD1, RECK, RECQL4, REEP1, REEP6, RERG, RERGL, RETN, RFC4, RGCC, RGN, RGS17, RGS2, RGS5, RGS9, RHBDL1, RHBDL2, RHNO1, RHOB, RHOJ, RHOV, RHPN2, RMI2, RNASEH2A, RNF125, RNF128, RNF144B, RNF180, RNF212, RNF43, RNFT2, ROBO2, ROBO4, ROPN1L, ROR1, RORA, ROS1, RPGR, RPL36A, RPL39L, RPP40, RRAS, RRM2, RSPH4A, RSPH9, RSPO1, RSPO2, RSPO3, RTKN2, RTN1, RUNX1T1, RUNX2, RUSC2, S100A12, S100A2, S100A3, S100A4, S100A8, S100P, S1PR1, SACK1A, SACK1B, SACK1D, SACK1H, SALL4, SAMD5, SAMHD1, SAPCD2, SASH1, SBK1, SBSPON, SCAI, SCARA3, SCARA5, SCD5, SCEL, SCG5, SCGB1A1, SCN4B, SCN7A, SCNN1G, SCUBE3, SDF2L1, SEC14L1, SECISBP2L, SEL1L3, SELE, SELP, SEMA3D, SEMA3E, SEMA3G, SEMA4B, SEMA5A, SEMA6A, SEMA6D, SERINC2, SERPINA4, SERPINB4, SERPINB5, SERPINE2, SERPING1, SERTM1, SESN1, SETBP1, SEZ6L2, SFN, SFRP1, SFRP4, SFTPC, SFTPD, SFXN1, SFXN4, SGCA, SGCD, SGCE, SGCG, SGPL1, SGPP2, SH2B3, SH2D3C, SH3BP5, SH3D19, SHANK3, SHC3, SHCBP1, SHE, SHMT2, SHOX2, SHROOM4, SIK1, SIRPG, SIX1, SIX2, SIX4, SKA1, SKA3, SLAMF7, SLC11A1, SLC12A8, SLC14A1, SLC18A2, SLC19A3, SLC1A1, SLC1A7, SLC24A3, SLC25A10, SLC26A2, SLC2A1, SLC2A3, SLC2A5, SLC31A2, SLC33A2, SLC35A2, SLC35F2, SLC35F3, SLC37A4, SLC39A11, SLC39A4, SLC39A8, SLC41A2, SLC44A5, SLC46A2, SLC51B, SLC52A2, SLC52A3, SLC5A3, SLC5A9, SLC67A1, SLC6A3, SLC6A4, SLC6A8, SLC7A11, SLC7A5, SLC7A7, SLC9A7, SLCO1B3, SLCO2A1, SLCO4C1, SLFN13, SLIT2, SLIT3, SLPI, SMAD6, SMAD7, SMAD9, SMIM22, SMKR1, SMPDL3B, SMTNL2, SNCA, SNRK, SNRNP25, SNTN, SNX22, SOBP, SOCS2, SOCS3, SORBS1, SORD, SOSTDC1, SOX17, SOX18, SOX2, SOX4, SOX7, SP5, SP8, SPAG4, SPAG5, SPARCL1, SPATA18, SPC25, SPDEF, SPINK1, SPINK13, SPINK2, SPINK4, SPINT1, SPINT2, SPMIP6, SPNS2, SPOCK2, SPON1, SPP1, SPP2, SPRR1A, SPRR1B, SPRYD7, SPSB1, SPTBN1, SPTSSB, SRCIN1, SRD5A1, SRD5A3, SRGAP2C, SRPK1, SRPRB, SRPX, SRPX2, SSR4, SSTR1, ST14, ST6GALNAC1, ST6GALNAC2, ST6GALNAC3, ST6GALNAC5, STAC, STAP2, STARD13, STARD4, STARD8, STARD9, STEAP1, STIL, STK31, STK32A, STK39, STON1, STRA6, STX11, STX1A, STX2, STXBP6, STYK1, STYXL1, SUGCT, SULF1, SULT1C2, SULT1C4, SVEP1, SYCE3, SYDE2, SYNC, SYNGR3, SYNM, SYNPO, SYNPO2, SYT12, SYT2, TACC1, TAL1, TBX2, TBX3, TBX4, TBX5, TBXA2R, TCEAL2, TCEAL7, TCF21, TCF4, TCN1, TDO2, TDRD5, TDRKH, TEK, TENM4, TFAP2A, TFAP2C, TFAP2D, TFB2M, TFF1, TGFA, TGFB1I1, TGFBR3, TGM1, THBD, THBS2, THNSL1, THRB, THSD4, TICRR, TIE1, TIGD1, TIGIT, TIMELESS, TIMM17B, TIMP1, TIMP3, TINCR, TIPE3, TK1, TLCD1, TLR4, TLR8, TM4SF4, TM6SF1, TMCC3, TMED3, TMEM100, TMEM108, TMEM139, TMEM156, TMEM170B, TMEM177, TMEM178A, TMEM182, TMEM184A, TMEM204, TMEM255B, TMEM45B, TMEM47, TMEM62, TMEM63C, TMEM74B, TMEM88, TMEM92, TMIE, TMOD1, TMOD2, TMPRSS11E, TMPRSS13, TMPRSS4, TMT1A, TMT1B, TMTC1, TNC, TNFRSF17, TNFRSF21, TNFRSF9, TNFSF11, TNNC1, TNNI2, TNS1, TOM1L1, TOP1MT, TOP2A, TOP6BL, TOX2, TOX3, TPBG, TPPP, TPPP3, TPSAB1, TPSB2, TPX2, TRAF4, TRAIP, TRAP1, TREM1, TREM2, TRIM2, TRIM31, TRIM59, TRIP13, TRPC6, TRPM2, TRPM8, TRPV2, TSPAN12, TSPAN18, TSPAN2, TSPAN5, TSPAN6, TSPAN7, TTC22, TTC28, TTC29, TTC7B, TTK, TTLL7, TTYH3, TUB, TUBB6, TXNDC17, TYMS, UACA, UBASH3B, UBE2C, UBE2T, UCN, UGT2B15, UGT8, UHRF1, UMODL1, UNC5CL, UPK3A, UPK3B, USHBP1, UST, UTRN, VEGFC, VEPH1, VGLL3, VIPR1, VLDLR, VMP1, VNN2, VPREB3, VSIG1, VSIG2, VSIG4, VSTM2L, VSTM4, VTCN1, VWA3A, VWA3B, VWF, WASF3, WDHD1, WDR49, WDR86, WFDC1, WFDC10B, WFDC2, WFDC3, WFS1, WIF1, WNT10A, WNT11, WNT2, WWC2, WWTR1, XAGE2, XDH, XKRX, XPR1, YBX2, YDJC, ZBED2, ZBTB16, ZC3H12C, ZCCHC24, ZDHHC14, ZDHHC9, ZEB2, ZFP36, ZG16B, ZHX3, ZIC2, ZNF106, ZNF138, ZNF239, ZNF280B, ZNF331, ZNF385B, ZNF423, ZNF521, ZNF677, ZWINT, ZYG11A
Column: Table5.xlsx-GSE31210-id

Genes (71): ADAMTS16, AMPD3, BEAN1, BMP8A, CEMIP, CERCAM, CHST6, CILP2, CLIC3, COL10A1, COL11A1, COL1A1, COL3A1, COL5A1, COL5A2, COMP, CST1, CST2, CST4, CTHRC1, CTSK, DEPDC7, DIO2, DLX5, DOK5, EPYC, FAP, FBXO32, FHL2, FNDC1, FNDC4, GJB2, GPR87, GREM1, HMGCS2, HOXB7, IGFBP3, INA, ITGA11, KIF26B, KRT14, KRT15, KRT16, KRT6A, KRT6B, LGI2, LOXL1, LRRC15, MFAP2, MMP10, MMP11, MMP3, MXRA5, NRK, P4HA3, PDLIM4, PLAU, PTGFRN, RUNX2, S100A2, SERPINE2, SFRP4, SPSB1, SRPX2, SUGCT, SULF1, TENM4, THBS2, TIMP1, TPBG, WDR86
Column: Table6.xlsx-module_green-ADAM12

Genes (25): ACOXL, ADAM12, ANKRD29, C1QTNF6, COL11A1, COL1A1, COL3A1, COL5A2, CTHRC1, EGLN3, FAP, FNDC1, GJB2, GREM1, KLF15, LIMD1, LYPD1, MAGI1, PLAU, PLOD2, RUNX2, SLC12A8, STEAP1, SULF1, TIMP1
Column: Table7.xlsx-hubGenes_MMgreen-id

Genes (17): AMPD3, BEAN1, BMP8A, CHST6, CTSK, DIO2, DLX5, FBXO32, HMGCS2, IGFBP3, ITGA11, MMP3, P4HA3, PLAU, RUNX2, SFRP4, TIMP1
Column: Table9.xlsx-KEGG-geneID

Genes (1792): A2M, AAMP, ABCC4, ABCG1, ACAP1, ACHE, ACKR1, ACKR2, ACKR3, ACKR4, ACO1, ACTA1, ACTG1, ACVR1B, ACVR1C, ACVR2A, ACVR2B, ACVRL1, ADA2, ADAM10, ADAR, ADCY8, ADCYAP1R1, ADIPOQ, ADIPOR1, ADIPOR2, ADM, ADM2, ADRB1, ADRB2, ADRM1, AEN, AGER, AGRP, AGT, AGTR1, AGTR2, AHNAK, AICDA, AIMP1, AIP, AKT1, AKT2, AKT3, ALB, AMBN, AMELX, AMFR, AMH, AMHR2, ANGPT1, ANGPT4, ANGPTL1, ANGPTL2, ANGPTL3, ANGPTL4, ANGPTL5, ANGPTL6, ANGPTL7, ANKRD17, ANO6, ANOS1, ANXA4, ANXA6, AP3B1, APLN, APLNR, APOBEC3A, APOBEC3B, APOBEC3C, APOBEC3F, APOBEC3G, APOBEC3H, APOD, APOH, APOM, AQP9, AR, ARAF, AREG, ARF6, ARG1, ARG2, ARRB1, ARRB2, ARTN, ASCC3, ATF2, ATG16L1, ATG9A, AVP, AVPR1A, AVPR1B, AVPR2, AZGP1, AZI2, AZU1, B2M, BACH2, BCAR1, BCL10, BCL2A1, BCL3, BDKRB2, BDNF, BECN1, BGN, BID, BIRC5, BLNK, BMP1, BMP10, BMP15, BMP2, BMP3, BMP4, BMP5, BMP6, BMP7, BMP8A, BMP8B, BMPR1A, BMPR1B, BMPR2, BMX, BPHL, BPI, BPIFA1, BPIFA2, BPIFA3, BPIFB1, BPIFB2, BPIFB3, BPIFB4, BPIFB6, BPIFC, BRAF, BRD8, BST2, BTC, BTK, BTN3A1, BTN3A2, BTN3A3, C1QBP, C1R, C1S, C2, C3, C3AR1, C4A, C4B, C4BPA, C4BPB, C5, C5AR1, C5AR2, C6, C7, C8A, C8B, C8G, C9, CACTIN, CACYBP, CALCA, CALCB, CALCOCO2, CALCR, CALCRL, CALR, CAMK2A, CAMP, CANX, CAPRIN1, CARD11, CARD16, CARD18, CARD6, CASP1, CASP10, CASP12, CASP3, CASP4, CASP6, CAT, CBL, CBLB, CBLC, CCDC88A, CCK, CCL1, CCL11, CCL13, CCL14, CCL15, CCL16, CCL17, CCL18, CCL19, CCL2, CCL20, CCL21, CCL22, CCL23, CCL24, CCL25, CCL26, CCL27, CCL28, CCL3, CCL3L1, CCL3L3, CCL4, CCL4L1, CCL4L2, CCL5, CCL7, CCL8, CCN1, CCN2, CCN3, CCNA2, CCNT1, CCR1, CCR10, CCR3, CCR4, CCR5, CCR6, CCR7, CCR8, CCR9, CCRL2, CD14, CD180, CD19, CD1A, CD1B, CD1C, CD1D, CD1E, CD209, CD22, CD244, CD247, CD27, CD274, CD28, CD300E, CD320, CD37, CD3D, CD3E, CD3G, CD4, CD40, CD40LG, CD48, CD53, CD63, CD70, CD72, CD74, CD79A, CD79B, CD81, CD86, CD8A, CD8B, CDC42, CDH1, CDK4, CDK9, CDNF, CEACAM1, CEACAM8, CEBPB, CEBPD, CELA1, CER1, CETP, CFB, CGA, CGB1, CGB2, CGB3, CGB5, CGB7, CGB8, CHGA, CHGB, CHIT1, CHP1, CHP2, CHUK, CIITA, CISH, CKLF, CLCF1, CLDN4, CLEC11A, CLEC4C, CLEC4E, CLEC4M, CLEC6A, CLTC, CMA1, CMKLR1, CMTM1, CMTM2, CMTM3, CMTM4, CMTM5, CMTM6, CMTM7, CMTM8, CNOT8, CNPY3, CNTF, CNTFR, COLEC10, COLEC12, COPS8, CORT, COX5B, CR2, CRABP1, CRABP2, CREB1, CRH, CRHR1, CRHR2, CRIM1, CRIPTO, CRIPTO3, CRKL, CRLF1, CRLF2, CRLF3, CRP, CSF1, CSF1R, CSF2, CSF2RA, CSF2RB, CSF3, CSF3R, CSH1, CSH2, CSHL1, CSK, CSPG5, CSRP1, CST4, CTCF, CTF1, CTLA4, CTNNAL1, CTSB, CTSD, CTSE, CTSG, CTSH, CTSK, CTSL, CTSS, CX3CL1, CX3CR1, CXCL1, CXCL10, CXCL11, CXCL12, CXCL13, CXCL14, CXCL16, CXCL17, CXCL2, CXCL3, CXCL5, CXCL6, CXCL8, CXCL9, CXCR1, CXCR2, CXCR3, CXCR4, CXCR5, CXCR6, CYBA, CYBB, CYLD, CYSLTR1, CYSLTR2, CYTIP, DAB2IP, DAXX, DCD, DCK, DDIT3, DDX17, DDX3X, DDX60L, DEFA1, DEFA1B, DEFA3, DEFA4, DEFA5, DEFA6, DEFB1, DEFB103A, DEFB103B, DEFB104A, DEFB104B, DEFB105A, DEFB105B, DEFB106A, DEFB106B, DEFB107A, DEFB107B, DEFB108B, DEFB110, DEFB112, DEFB113, DEFB114, DEFB115, DEFB116, DEFB118, DEFB119, DEFB121, DEFB123, DEFB124, DEFB125, DEFB126, DEFB127, DEFB128, DEFB129, DEFB130A, DEFB130B, DEFB131A, DEFB131B, DEFB132, DEFB134, DEFB135, DEFB136, DEFB4A, DEFB4B, DES, DHCR24, DHX33, DHX58, DHX9, DKK1, DLL4, DMBT1, DNM1L, DR1, DUOX1, DUOX2, DYNC2I2, EBI3, ECD, ECPAS, ECSIT, EDN1, EDN2, EDN3, EDNRA, EDNRB, EED, EFTUD2, EGF, EGFR, EGLN2, EGR1, EIF2AK2, ELANE, ELAVL1, ELF4, ELMOD2, ELN, ELOB, ELOC, ELP2, ENDOU, ENG, EPGN, EPO, EPOR, EPPIN, ERAP1, ERAP2, ERBIN, EREG, ESM1, ESR1, ESR2, ESRRA, ESRRB, ESRRG, ETS1, F11, F2R, F2RL1, F2RL2, F2RL3, FABP12, FABP2, FABP3, FABP4, FABP5, FABP6, FABP7, FABP9, FAM3B, FAM3C, FAM3D, FAS, FASLG, FBXW5, FCER1G, FCGR1A, FCGR2A, FCGR2B, FCGR3A, FCGR3B, FCGRT, FCN1, FCN2, FCN3, FFAR2, FGA, FGF1, FGF10, FGF11, FGF12, FGF13, FGF14, FGF16, FGF17, FGF18, FGF19, FGF2, FGF20, FGF21, FGF22, FGF23, FGF3, FGF4, FGF5, FGF6, FGF7, FGF8, FGF9, FGFR1, FGFR2, FGFR3, FGFR4, FGFRL1, FGR, FIGNL2, FLI1, FLT1, FLT3, FLT3LG, FLT4, FOS, FPR1, FPR2, FSHB, FSHR, FURIN, FXR1, FYN, FZD1, G3BP1, GAB1, GAL, GALP, GALR2, GALR3, GAST, GBP2, GCG, GCGR, GDF1, GDF10, GDF11, GDF15, GDF2, GDF3, GDF5, GDF6, GDF7, GDF9, GDNF, GFAP, GH1, GH2, GHR, GHRH, GHRHR, GHRL, GHSR, GIP, GIPR, GJA1, GKN1, GLI1, GLP1R, GLP2R, GMFB, GMFG, GNAI1, GNAI3, GNB2, GNLY, GNRH1, GNRH2, GNRHR, GOPC, GPER1, GPHA2, GPHB5, GPI, GPR17, GPR32, GPR33, GPSM1, GRAP2, GRB2, GREM1, GREM2, GRK2, GRK5, GRN, GRP, GSK3B, GSTP1, GUCA2A, GZMB, HACE1, HAMP, HAVCR2, HBEGF, HCK, HCST, HDAC1, HDAC11, HDAC2, HDGF, HDGFL3, HEPH, HERC5, HFE, HGF, HIF1A, HIF1AN, HJV, HLA-A, HLA-B, HLA-C, HLA-DMA, HLA-DMB, HLA-DOA, HLA-DOB, HLA-DPA1, HLA-DPB1, HLA-DQA1, HLA-DQA2, HLA-DQB1, HLA-DRA, HLA-DRB1, HLA-DRB3, HLA-DRB4, HLA-DRB5, HLA-E, HLA-F, HLA-G, HMGB1, HMGB2, HMGB3, HMGN2, HMOX1, HNF4A, HNF4G, HNRNPL, HOXA9, HRAS, HRG, HSP90AA1, HSP90AB1, HSPA1A, HSPA1B, HSPA1L, HSPA2, HSPA4, HSPA5, HSPA6, HSPA8, HTN1, HTN3, HTR1A, HTR3A, HTR3B, HTR3C, HTR3D, HTR3E, IAPP, ICAM1, ICAM2, ICOS, IDO1, IFI16, IFI27, IFI30, IFI6, IFIH1, IFIT1, IFIT3, IFIT5, IFITM1, IFITM2, IFITM3, IFNA1, IFNA10, IFNA13, IFNA14, IFNA16, IFNA17, IFNA2, IFNA21, IFNA4, IFNA5, IFNA6, IFNA7, IFNA8, IFNAR1, IFNAR2, IFNB1, IFNE, IFNG, IFNGR1, IFNGR2, IFNK, IFNL1, IFNL2, IFNL3, IFNLR1, IFNW1, IFRD1, IGF1, IGF1R, IGF2, IGF2R, IGH, IGK, IGL, IKBKB, IKBKE, IKBKG, IL10, IL10RA, IL10RB, IL11, IL11RA, IL12A, IL12B, IL12RB1, IL12RB2, IL13, IL13RA1, IL13RA2, IL15, IL15RA, IL16, IL17A, IL17B, IL17C, IL17D, IL17F, IL17RA, IL17RB, IL17RC, IL17RD, IL17RE, IL18, IL18R1, IL18RAP, IL19, IL1A, IL1B, IL1R1, IL1R2, IL1RAP, IL1RAPL1, IL1RN, IL2, IL20, IL20RA, IL20RB, IL21, IL21R, IL22, IL22RA1, IL22RA2, IL23A, IL23R, IL24, IL25, IL26, IL27, IL27RA, IL2RA, IL2RB, IL2RG, IL3, IL31, IL31RA, IL32, IL33, IL33R, IL34, IL36A, IL36B, IL36G, IL36R, IL36RN, IL37, IL38, IL3RA, IL4, IL4R, IL5, IL5RA, IL6, IL6R, IL6ST, IL7, IL7R, IL9, IL9R, ILF3, ILK, ING4, INHA, INHBA, INHBB, INHBC, INHBE, INPP5D, INS, INS-IGF2, INSIG1, INSL3, INSL4, INSL5, INSL6, INSR, IRAK1, IRAK1BP1, IRAK2, IREB2, IRF1, IRF2, IRF2BP1, IRF3, IRF4, IRF5, IRF6, IRF7, IRF9, ISG15, ISG20, ISG20L2, ITGA3, ITGAL, ITGAV, ITGB1, ITGB2, ITGB3, ITK, JAG1, JAG2, JAK1, JAK2, JMJD6, JUN, JUND, KAT2B, KCNH2, KDM1A, KDR, KIR2DL1, KIR2DL2, KIR2DL3, KIR2DL4, KIR2DL5A, KIR2DS1, KIR2DS3, KIR2DS4, KIR2DS5, KIR3DL1, KIR3DL2, KIR3DL3, KITLG, KL, KLK1, KLKB1, KLRC1, KLRC2, KLRC3, KLRC4, KLRD1, KLRK1, KNG1, KPNA1, KRAS, LACRT, LALBA, LANCL1, LAT, LBP, LCK, LCN1, LCN10, LCN12, LCN15, LCN2, LCN6, LCN8, LCN9, LCNL1, LCP2, LEAP2, LECT2, LEFTY1, LEFTY2, LEP, LEPR, LGALS1, LGALS2, LGALS4, LGALS8, LGALS9, LGMN, LGR4, LGR5, LGR6, LHB, LHCGR, LIF, LIFR, LILRA2, LILRA4, LILRB3, LIMS1, LMBR1, LMBR1L, LOC102723407, LOC102724971, LPA, LPCAT2, LRP1, LRRFIP1, LRSAM1, LTA, LTB, LTB4R, LTB4R2, LTBP1, LTBP2, LTBP3, LTBP4, LTBR, LTF, LY86, LY9, LYN, LYZ, MAFB, MALT1, MANF, MAP1LC3C, MAP2K1, MAP2K2, MAP2K3, MAP2K4, MAP2K6, MAP2K7, MAP3K1, MAP3K12, MAP3K14, MAP3K3, MAP3K4, MAP3K7, MAP3K8, MAPK1, MAPK14, MAPK3, MAPK8, MAPK9, MAPT, MARCO, MASP1, MASP2, MAVS, MBL2, MC1R, MC2R, MC3R, MC4R, MCHR1, MCHR2, MDK, MEFV, MET, MFF, MFN1, MIA, MICA, MICB, MID1, MID2, MIF, MKNK1, MLN, MLNR, MLST8, MMP12, MMP7, MMP9, MOV10, MPL, MPO, MR1, MRGPRX2, MS4A8, MSR1, MST1R, MSTN, MTA1, MTNR1A, MTNR1B, MUC4, MUC5AC, MUL1, MX1, MX2, MYDGF, MYH9, NAIP, NAMPT, NCK1, NCK2, NCKAP1L, NCOR2, NCR1, NCR2, NCR3, NDP, NDRG1, NEDD4, NENF, NEO1, NFAT5, NFATC1, NFATC2, NFATC3, NFATC4, NFKB1, NFKBIA, NFKBIB, NFKBIE, NFKBIZ, NFYA, NFYB, NFYC, NGF, NGFR, NKIRAS1, NKIRAS2, NLRP1, NLRP10, NLRP11, NLRP13, NLRP14, NLRP2, NLRP4, NLRP5, NLRP7, NLRP8, NLRP9, NLRX1, NMB, NMBR, NOD1, NOD2, NODAL, NOS1, NOS2, NOX1, NOX3, NOX4, NOX5, NOXA1, NPFF, NPPA, NPPB, NPPC, NPR1, NPR3, NPY, NR0B1, NR0B2, NR1D1, NR1D2, NR1H2, NR1H3, NR1H4, NR1I2, NR1I3, NR2C1, NR2C2, NR2E1, NR2E3, NR2F1, NR2F2, NR2F6, NR3C1, NR3C2, NR4A1, NR4A2, NR4A3, NR5A1, NR5A2, NR6A1, NRAS, NRG1, NRG2, NRG3, NRG4, NRP1, NRP2, NRTN, NTF3, NTF4, NTS, NUDT6, NUMBL, NUP153, NUP214, NXN, OAS1, OAS3, OASL, OBP2A, OBP2B, OGFR, OGN, OLR1, OPRD1, OPRK1, OPRL1, OPRM1, OPTN, ORM1, ORM2, OSGIN1, OSM, OSMR, OSTN, OTUB1, OTUB2, OTUD5, OTUD7B, OXT, OXTR, P2RX7, PAEP, PAK1, PAK2, PAK3, PAK4, PAK5, PAK6, PARD3, PCSK1, PCSK2, PDCD1, PDCD1LG2, PDE12, PDF, PDGFA, PDGFB, PDGFC, PDGFD, PDGFRA, PDGFRB, PDGFRL, PDIA2, PDIA3, PDK1, PDYN, PELI2, PELI3, PENK, PF4, PF4V1, PGC, PGF, PGLYRP1, PGLYRP2, PGLYRP3, PGLYRP4, PGR, PGRMC2, PI15, PI3, PIAS1, PIAS2, PIAS3, PIAS4, PIK3CA, PIK3CB, PIK3CD, PIK3CG, PIK3R1, PIK3R2, PIK3R3, PIK3R5, PKN1, PLA2G2A, PLAAT4, PLAU, PLAUR, PLCG1, PLCG2, PLK1, PLSCR1, PLTP, PLXNA1, PLXNA2, PLXNA3, PLXNA4, PLXNB1, PLXNB2, PLXNB3, PLXNC1, PLXND1, PMCH, PML, PMP2, PNOC, POLR2F, POMC, PPARA, PPARD, PPARG, PPARGC1A, PPBP, PPIA, PPP3CA, PPP3CB, PPP3CC, PPP3R1, PPP3R2, PPP4C, PPY, PQBP1, PRDX1, PRDX2, PRF1, PRKACA, PRKCA, PRKCB, PRKCE, PRKCG, PRKCQ, PRKDC, PRKN, PRKRA, PRKX, PRL, PRLH, PRLHR, PRLR, PRMT1, PROC, PROCR, PROK1, PROK2, PRTN3, PSMA7, PSMB8, PSMC1, PSMC2, PSMC3, PSMC4, PSMC5, PSMC6, PSMD1, PSMD10, PSMD11, PSMD13, PSMD14, PSMD2, PSMD3, PSMD4, PSMD5, PSMD6, PSMD7, PSMD8, PSME1, PSME2, PSME3, PSPN, PSTPIP1, PTAFR, PTCH1, PTGDR, PTGDR2, PTGDS, PTGER1, PTGER2, PTGER3, PTGER4, PTGFR, PTGS2, PTH, PTH1R, PTH2, PTH2R, PTHLH, PTK2, PTK2B, PTMA, PTN, PTPN11, PTPN2, PTPN6, PTPRC, PTX3, PYY, QRFP, R3HDML, RAB11A, RABEP1, RABEP2, RAC1, RAC2, RAC3, RACK1, RAD21, RAET1E, RAET1G, RAET1L, RAF1, RANBP9, RARA, RARB, RARG, RASGEF1B, RASGRP1, RASGRP3, RBCK1, RBP1, RBP2, RBP4, RBP5, RBP7, RCAN1, RCOR1, REG1A, REG3G, RELA, RELB, REST, RETN, RETNLB, RFX5, RFXANK, RFXAP, RHOA, RIGI, RIPK1, RIPK2, RLN1, RLN2, RLN3, RNASE2, RNASE3, RNASE7, RNASEL, RNF125, RNF135, RNF31, RNF41, RNF5, ROBO1, ROBO2, ROBO3, RORA, RORB, RORC, RPS19, RPS6KA4, RPS6KA5, RSAD2, RUBCN, RUNX3, RUSC1, RXFP1, RXFP2, RXFP3, RXRA, RXRB, RXRG, S100A1, S100A10, S100A11, S100A12, S100A13, S100A14, S100A16, S100A2, S100A3, S100A5, S100A6, S100A7, S100A7A, S100A8, S100A9, S100B, S100G, S100P, S100Z, S1PR1, S1PR2, SAA1, SAA2, SAMHD1, SBDS, SCAMP5, SCARF1, SCG2, SCGB3A1, SCN5A, SCT, SCTR, SDC1, SDC2, SDC3, SDC4, SECTM1, SELE, SELENOK, SEM1, SEMA3A, SEMA3B, SEMA3C, SEMA3D, SEMA3E, SEMA3F, SEMA3G, SEMA4A, SEMA4B, SEMA4C, SEMA4D, SEMA4F, SEMA4G, SEMA5A, SEMA5B, SEMA6A, SEMA6B, SEMA6C, SEMA6D, SEMA7A, SEMG1, SEMG2, SEPTIN7, SERPINA3, SERPIND1, SERPING1, SFTPA1, SFTPA2, SFTPD, SH2D1A, SH2D1B, SH3BP2, SHC1, SHC2, SHC3, SHC4, SIAH1, SIAH2, SIGIRR, SIGLEC10, SIGLEC11, SIGLEC15, SIGLEC6, SIGLEC7, SIGLEC8, SIGLEC9, SIVA1, SKIC2, SKP2, SLAMF1, SLAMF6, SLAMF7, SLAMF8, SLAMF9, SLC10A2, SLC11A1, SLC15A4, SLC22A17, SLC22A3, SLC29A3, SLC40A1, SLIT1, SLIT2, SLPI, SLURP1, SLX4, SMAD3, SMAD4, SMAD6, SMAD7, SMARCA2, SMARCA4, SMARCE1, SNAP23, SNX27, SOCS1, SOCS2, SOCS3, SOCS5, SOCS6, SOD1, SORT1, SOS1, SOS2, SP1, SPAG11A, SPAG11B, SPHK1, SPI1, SPINK5, SPON2, SPP1, SRC, SREBF1, SST, SSTR1, SSTR2, SSTR5, STAB2, STAP2, STAT1, STAT3, STAT5A, STAT5B, STC1, STC2, STING1, SUGT1, SYK, SYP, SYTL1, TAB1, TAB2, TAB3, TAC1, TACR1, TAFA1, TAFA2, TAFA3, TAFA4, TAFA5, TANK, TAP1, TAP2, TAPBP, TAPBPL, TBK1, TBKBP1, TCF4, TCF7L2, TCHHL1, TEC, TEK, TET2, TFR2, TFRC, TG, TGFA, TGFB1, TGFB2, TGFB3, TGFBR1, TGFBR2, TGFBR3, THBS1, THPO, THRA, THRB, TIE1, TIFA, TINAGL1, TK2, TKFC, TLR1, TLR10, TLR2, TLR3, TLR4, TLR5, TLR6, TLR7, TLR8, TMPRSS6, TMSB10, TMSB15A, TMSB15B, TMSB4X, TMSB4Y, TNC, TNF, TNFAIP3, TNFRSF10A, TNFRSF10B, TNFRSF10C, TNFRSF10D, TNFRSF11A, TNFRSF11B, TNFRSF12A, TNFRSF13B, TNFRSF13C, TNFRSF14, TNFRSF17, TNFRSF18, TNFRSF19, TNFRSF1A, TNFRSF1B, TNFRSF21, TNFRSF25, TNFRSF4, TNFRSF6B, TNFRSF8, TNFRSF9, TNFSF10, TNFSF11, TNFSF12, TNFSF13, TNFSF13B, TNFSF14, TNFSF15, TNFSF18, TNFSF4, TNFSF8, TNFSF9, TNIP3, TNK1, TOMM70, TOR2A, TP53, TP63, TP73, TPM2, TPP2, TPSB2, TPT1, TRADD, TRAF1, TRAF3, TRAF6, TRAFD1, TRAIP, TRAT1, TREM1, TRH, TRHR, TRIM13, TRIM14, TRIM15, TRIM21, TRIM22, TRIM23, TRIM24, TRIM25, TRIM26, TRIM27, TRIM28, TRIM32, TRIM36, TRIM37, TRIM38, TRIM42, TRIM45, TRIM47, TRIM49, TRIM5, TRIM50, TRIM55, TRIM56, TRIM58, TRIM6, TRIM60, TRIM61, TRIM62, TRIM63, TRIM65, TRIM66, TRIM67, TRIM7, TRIM71, TRIM8, TRIM9, TRPC4AP, TRPV2, TSHB, TSHR, TSLP, TUBB3, TXK, TXLNA, TXNIP, TYK2, TYMP, TYROBP, UBD, UBE2N, UBE2V2, UBE2W, UBR1, UBXN1, UCHL1, UCN, UCN2, UCN3, UCP2, ULBP1, ULBP2, ULBP3, ULK1, UMODL1, UNC93B1, USP17L2, USP2, USP7, UTS2, UTS2B, VASP, VAV1, VAV2, VAV3, VCAM1, VDR, VEGFA, VEGFB, VEGFC, VEGFD, VENTX, VGF, VIM, VIP, VIPR1, VIPR2, VPS45, VTN, WDR62, WFDC12, WFDC2, WFIKKN1, WNT2B, WNT3A, WNT5A, WNT9B, XCL1, XCL2, XCR1, XDH, XRCC5, XRCC6, YJEFN3, YWHAE, ZAP70, ZBTB16, ZC3HAV1, ZC3HAV1L, ZMYND11, ZYX
Column: Table12.xlsx-immunegene-id

Paper: PMC11891240
